Source: Rummagene, which extracts columns of genes from supplementary tables. Genes are given as human symbols even where the study used another organism, and not in the table's order.

Genes (6): PGF KRT6A ABCA1 CTSD EDNRB GJA4
Column: 12935_2025_Article_3648.nxml-Table_1-Gene

Paper: PMC11742518
